Source: Rummagene, which extracts columns of genes from supplementary tables. Genes are given as human symbols even where the study used another organism, and not in the table's order.

Genes (200): FBXO27 PRDX5 TGM1 PPAN NAA25 HSPD1 MAP6 NPM1 FCGR2A FES PTX3 TNFRSF12A CORO1A DDX39A EMB PLA2G2A NGF MYBBP1A RUNX1 MCL1 BOP1 CCL7 STAT3 VDAC1 PTGES TLR2 NOP56 SDC1 IL1R2 CCL2 HSPA8 SHROOM3 PTPN2 NOS3 NHP2 UPP1 VCAN TMA16 LYPD8 NPPB RPF2 RRP15 SDC4 STOM PLA2G7 NUCLEOLIN PLAUR IFITM1 PUS1 PUS7 FXYD5 IL1RN IER5L TYROBP IL1RAP SLC7A1 UCN2 VGF ITGB2 ENG ICAM1 TIMP1 HGH1 ENTPD1 NOA1 PLIN2 PHYHD1 TAF1D SLC16A3 S100A8 DNMBP SMAP2 ASNS FSTL3 PHLDA1 HEATR1 A3GALT2 SLC39A14 PRG4 MAP2K3 YARS1 MDN1 STEAP1 GSPT1 CCR5 TNFRSF1B CFB UGCG LMO4 BST1 ETHE1 TUBB6 GLIPR1 NEFM CTPS1 CXCL3 TRMT61A PGLYRP1 HCK HSPH1 SCN3B NRG1 LST1 FERMT3 BZW2 SNRPA PWP2 ADAMTS9 PPRC1 SBNO2 FCGR2B EIF4A1 PDPN NOP2 RRP9 GTPBP4 CLCF1 DPH1 PAK1IP1 NOLC1 TNFAIP2 TBL3 CYP27B1 ITGB7 CD44 BYSL SLPI PLEK RBMS1 NOP9 PARM1 UGDH TSPAN5 FMNL1 TLR6 ANGPTL4 CD14 TRMT6 MT2A AQP9 NOP58 CHCHD4 UCK2 POP1 PVR SLC15A3 LYN PROCR NDUFAF4 POLR1G HP TOMM70 BIRC3 LDHA POLR1E CXCL14 B4GALT1 INHBB MRTO4 RIPK3 ACTN1 JAK2 NIFK NR2C2AP CCL3 CYP1B1 RPS26 TXNRD1 ADORA2A SHMT2 BCL3 TNFRSF1A HIF1A CSF1 HBEGF RBM3 PLAC8 IL4R CRY1 LACTB DIO3 SOD2 TIMM10 RCL1 DDX21 GCGR NOP14 PNO1 MPEG1 FGR PTGIS LTB SLFN12 NCF1 TSR1 TREM1 FOSL1 NCF4 TPM3 TNC
Column: 41598_2017_10127_MOESM5_ESM.xls-Table_S8_Profile_39-Unnamed_2
Caption: Table S8–S10

Genes (36): PANX1 UAP1 SPHK1 STX11 GCH1 TBX3 ARG1 SLC66A2 IL33R NAMPT EMP1 ACOT1 FMO3 MYD88 FKBP5 GFPT2 PLPP3 RNF125 ADM ADORA2B IFRD1 CREM CLDN14 TRMT10C GPATCH4 RRS1 FLT1 INHBA STX7 TNIP2 MAP3K6 CDKN1A PTPN1 MPHOSPH10 NOL8 POLR1F
Column: 41598_2017_10127_MOESM5_ESM.xls-Table_S9_Profile_24-Unnamed_2
Caption: Table S8–S10

Genes (40): SLC22A3 PDK4 COL9A1 RNF144A CDKN2C CD248 LRRC17 ASPM ELOVL6 IGSF10 FMOD PROM1 GAL3ST4 CYTL1 ASB2 GDF10 HES6 TCEA3 KCNB1 CLEC2L KAZALD1 CERCAM FCRL2 ADGRE1 FAT4 DHRS3 CTDSPL RET TPPP3 ACSL3 IGFBP5 TGFA CORO2B P2RY14 FAM13A HEPH ETV1 SLC29A1 CRYL1 UCMA
Column: 41598_2017_10127_MOESM5_ESM.xls-Table_S10_Profile_8-Unnamed_2
Caption: Table S8–S10

Paper: PMC5575162
